Paper: PMC10287724 (part 1 of 4)
Gene lists read by software from the paper's tables and supplementary files (Rummagene). Names were converted to human gene symbols, whatever the organism studied; row order is not kept.

Column: 41467_2023_39439_MOESM1_ESM.pdf-0-Gene; 41467_2023_39439_MOESM5_ESM.xlsx-Supplementary_Table_1-Supplementary_Table_1_Expression_levels_of_selected_Wnt_target_genes
Caption: from the most primitive animals to humans and controls cell fate decisions during embryonic development**1**  Supplementary Information
Genes (8): BMP2, PSMD5, MYC, TLE4, EIF3E, SFRP1, RNF43, SERPINF1

Column: 41467_2023_39439_MOESM4_ESM.xlsx-Group_S1-VS-S2_DE_significant-GeneSymbol
Caption: To identify Wnt target genes regulated by LDB**1**  Supplementary Data 1
Genes (2220): CLDND2, PCDH1, GTF2E2, FICD, APBB3, SPDYE6, OPHN1, CFAP157, RBM39, SPRTN, ACP4, PUS1, SRP19, ELOC, SFI1, GNL3, PAOX, FBXO32, LRP5, MINDY1, ZNF844, TOX, TMEM74B, BHLHA15, ZNF510, RWDD2B, NFAM1, EFR3B, PDE1B, DENND2B, RBPMS2, DACT1, KCTD19, SCAPER, BMP8A, ULBP2, RWDD2A, NOP58, NUDT12, MBLAC2, ZNF688, PIK3IP1, NOL11, MSX1, NDUFV3, ADAMTS9, MYORG, MOCOS, ZNF593, BCL11B, ARL17B, EIF1B, MAB21L1, DCAF4L1, KCNC3, CBR3, MAST4, NR1I3, SLITRK6, PLSCR4, ESRRG, POU2F2, CCDC171, GLYCTK, JUN, PLEKHA7, FN3KRP, RPGRIP1, GVQW3, ZNF619, ZBTB11, USP20, RNF149, RSPH9, ZNF26, CRTC2, CEP112, MYO18A, RIOK1, ZNF572, BTN2A1, SHROOM2, PDZD2, VASH1, NTN3, KRT14, PRX, H6PD, OLFML2B, SPDYA, EXTL1, TIGD2, DNAJC7, ANKRD33B, RBL2, OLIG1, MAP1A, TRERF1, ANKRD36B, N4BP2, SNRNP48, CCNB1, AMIGO1, SCRN2, SORBS2, CCDC14, NYNRIN, MCC, ENTREP3, FAR1, PALD1, ZNF274, XBP1, GPT, FRAT1, RPS25, YPEL3, LIPE, PLCD1, SSU72, HAND2, THAP1, ZNF121, TCAP, LAYN, POLR1G, GALR2, JAKMIP3, OPRD1, CUL3, RBM44, GUCY1A1, PPOX, ZNF549, RABGGTB, IFT70A, SNAPC4, SPC24, GRAMD4, SIGLEC1, TMEM170A, RAB27B, ZBTB16, SNX33, C1QTNF12, TENM4, RMI1, ZBTB38, RNF170, NFKBID, MIX23, PIK3C2B, NIFK, ZBED8, VAX2, RAI2, DNAAF9, TRIM17, SCART1, DRP2, PPM1H, AFG2B, ALX4, ZNF444, DOLK, RRH, TNFSF13, TECPR1, MED29, HS1BP3, PJVK, FMN2, HAGHL, MFSD2A, CBARP, ZDHHC1, MBLAC1, ITGA7, SEC61B, CYB561A3, MARCHF2, FANK1, C2orf72, LRP1, CHST7, ZNF703, SUMF1, CDR2, NUP35, KDM3B, TUSC2, ASB12, LRRC37A, IRX5, ITGA2, ZNF76, ZBTB2, DAAM2, PLD6, DPY19L2, TEP1, PKNOX1, PLEK, HEXIM2, C14orf132, RPL23A, ADAT1, SDC3, MARCHF7, GABRA3, AMIGO3, RIMS3, TBC1D2, C11orf71, C6orf89, GTF2H1, CCDC9, FNDC8, GSG1L, ASB16, MCF2L, SMIM10L2A, LDLRAP1, NAP1L2, MYD88, SIM2, GGNBP2, CHDH, NDST2, CPA4, IL17RD, DDIT4L, VAMP2, TRMT9B, ARAP3, KRABD2, LSMEM1, STC2, DAB2IP, SLC25A45, MEGF6, ACTA1, NCSTN, PTPN18, JPT1, CYB561D1, C12orf76, CCDC62, SESN2, GALNT12, PTK6, TIAL1, C15orf62, WNT9A, TLL1, PDK2, RNF43, NME1-NME2, GUCY2D, C2CD2L, NIT1, CPO, NHS, EEF1E1, STUM, NLRX1, CAMTA2, LOC107985915, RPRML, PAX2, TPCN2, RHOBTB1, TSSK6, ZNF805, NHLH2, APLN, ZNF420, PLAU, HTR6, PRPF40B, CLCN6, HOXD3, PIGV, PXMP4, NPM2, PHOSPHO2, ARSK, RBFA, C3orf80, GFUS, PPP1R3E, ZNF48, SMIM14, CNTNAP1, GATD1, CYP27A1, ZNF839, CDCA2, ZNF570, VPS9D1, RRBP1, TCP11L1, VIL1, CNBP, EML2, NES, KCNJ14, TIMP2, PGLYRP1, PHRF1, ZNF324B, VAX1, SLC25A53, ATP6V1E2, RFPL4B, LMOD1, POLN, ZNF287, SMIM10L2B, ASH2L, PROB1, SLFN5, GBX1, ISG20, DSN1, EMILIN2, PRRT2, CCDC80, DNAJC22, RPRM, ADAM19, PSMB3, DOP1B, GRPEL1, FUT3, TMEM81, PSMC1, AQP2, PPP1R14B, MAFB, ABCF2, GDPD5, DDX10, SCO2, LRRC20, KNDC1, SALL4, THEM6, RFXAP, SLC25A48, YIPF7, PRELID1, CHMP6, TINCR, JADE2, LRRC75B, TAF7L, SEPTIN12, NOTCH3, ANKLE2, PANX2, LDHA, TRPC5OS, SPSB2, POLA2, CYP4V2, MINAR1, ARHGEF4, STAM, HOGA1, LOC112268458, SUCLA2, HSPE1-MOB4, EIF5, HSF4, MRPS15, LETMD1, MRPL48, DCN, TBX4, LPIN2, ABHD4, GCM1, GMEB1, HSPA14, RBM4B, KLHL3, EMX1, CCDC136, RNF135, GSC, COA7, ARMCX4, ABCD2, UTP4, VGLL3, CCDC150, DDX59, ANKEF1, ZNF829, HEBP2, C1orf52, PROX2, SPMIP1, TMEM106B, MAGI2, SPATA31H1, LPIN3, BTN3A2, RPP25L, GPRASP1, LIN7C, RHBDL3, ARHGAP1, NDUFS6, EVC, C17orf67, TAF13, CNPPD1, WDR27, ATF4, DET1, SRRM3, ZBTB42, AOC3, TEDC2, MDGA1, EOLA2, COMMD1, UQCC3, CDPF1, GPRIN3, ADGRA2, COQ8B, PCED1A, MICAL2, CYP1B1, FRK, PODXL, RGMA, CYBC1, SPDYE2B, RASSF4, ARK2C, BTN3A1, ST3GAL3, MTR, FZD4, STOX2, DBF4, TRIM56, ZNF362, RPF1, KANK2, OSMR, ARPC5L, ETFBKMT, ABHD15, PEX5L, IGFBP5, EML6, FAM3C, IRF2, NEURL1B, VSTM4, PGAP3, CYP26B1, DEPTOR, TMEM80, NRN1, WNT11, ZNF419, CLEC4F, HES4, NFATC2IP, DNAJB5, AIRIM, ZNF383, MUTYH, C3orf18, YTHDF2, TMCC1, SEPTIN4, PLXND1, VBP1, PEX1, KCTD16, DGAT2, CNDP1, ADAMTS7, ERVMER34-1, PRPF3, TCAF1, GTPBP4, NXPH1, ERBB2, BBS10, EP400, SOX21, CLIP2, GFOD2, MAK, PIGQ, DRG1, LOC107985567, SPSB4, TNFRSF10D, RAB12, DDX47, PHF7, LRSAM1, MAMLD1, SPCS2, INHBE, TSPAN14, ETF1, TFCP2L1, CCHCR1, TBC1D16, ARHGAP33, CAPN15, TTC21A, BCO2, BAHCC1, RPA4, C19orf25, PRIM1, PPP2R3B, BCL2L2, TMEM161B, DUSP12, CARS1, RPUSD4, VPS33B, ZSCAN31, CARD10, CYCS, PFDN4, ZNF540, NEK3, SELENOS, KRTAP19-1, TCEANC2, SSTR5, PPFIA4, ADGRG2, TAFAZZIN, GADD45GIP1, NDRG4, EBF2, PCDH20, LEF1, USH1G, MUC3A, LIPT1, CHAC1, ZBTB47, SIRT3, LPAR3, LUC7L, SPRED3, TRMT10A, EGFR, HBEGF, HDAC4, IL20RB, SSUH2, SLC5A3, OSTN, VANGL1, TTC7A, PUS10, TRIOBP, ARHGEF40, BIRC5, ALG10, KIF26A, SACK1G, SHLD1, TTC31, STRIP1, OSBPL10, PRG3, MED6, WDR45B, FOXE1, DPH2, PACS1, NDUFAF4, HEXD, CCDC61, DUSP19, MGP, LIPT2, ZNF488, MAP1LC3B, RPL9, WDR3, C2orf66, RGP1, HARBI1, KCTD5, C4orf36, AMOT, NGDN, CD200R1, TRAF3IP2, SMIM7, ZIK1, CTSK, CPLANE1, NUDT16L1, CSF1, NTN4, DYNC2LI1, ELP6, ZDHHC22, TCF19, ZNF395, WIPI1, LINC02798, RCC2, ZFR2, ZNF566, IBA57, ACACB, SENP8, SLC9A3, C2orf68, ZNF577, CGREF1, KCNN3, FGF13, PLEKHJ1, TRADD, PCDH19, KLK14, ISG15, DAB2, FLVCR1, GNL2, DBX2, LACTB2, UTP11, GINS4, FAM133B, CFHR3, PPP1R26, FAT4, ZNF223, ZSCAN16, NRBP2, CGAS, ASB6, SEPSECS, LEAP2, NATD1, NPFF, SPEG, ZPR1, VWCE, BBC3, KIAA1549L, SEMA6D, GAA, SOX30, HIVEP2, LRRC4, NCDN, RNASEL, SYN2, RIGI, ZNF134, ELFN2, GPR153, AR, COL27A1, RNF122, SUPV3L1, ZNF691, IPMK, FUBP1, NAA15, APH1B, SARM1, DORIP1, SCUBE3, ZFPL1, TOMM5, ZNF416, ZNF747, TCERG1, HSPA12B, AZIN1, LRRTM4, SPDYE1, DLX5, ADH1B, UNC93B1, PERM1, HGSNAT, DNASE1L2, BMP5, TUBGCP5, D2HGDH, CD99L2, SLC27A1, SERTAD1, KDM6A, LHX9, UNCX, ZFP41, PEX12, DEPDC4, NOL8, RXRB, ZDHHC8, NDUFAB1, SYNE1, CEP250, MTFMT, KDM6B, ZNF396, TUBA4A, SLC40A1, SS18L2, TBX15, CRABP2, FRS3, ST6GAL1, MTRFR, GOLGA6C, RNF215, CMYA5, SH3PXD2B, ZNF568, PREX1, TMEM150C, ARAP1, MYC, THUMPD2, RIBC2, KLHL27, PAK1IP1, NCBP2, DDX21, PIK3CD, FMNL1, COA8, HPS6, EID2B, LMTK1, GLI4, ZNRF3, YPEL1, SDHAF4, ADAMTS3, TPTE2, FOS, SNPH, ZNF785, CTTNBP2, DVL2, BSCL2, CDYL2, KAZALD1, DPYSL2, TRIM45, PSKH1, POP7, CHAF1B, ABLIM2, CCDC59, CFAP251, RSPH4A, HMGCS1, MLC1, DHFR2, GSKIP, NOD1, PLAC9, ANKRD36, TRABD2B, FUT1, TMEM87A, SRSF2, FAHD2B, TEAD2, CGRRF1, MARK3, CBX7, KRT10, DIO2, ZNF567, ZNF469, RNF207, EEF2KMT, TYW1B, RSL24D1, SERTM1, PRPF38B, PRKCQ, MR1, FOXJ3, NDUFC2, RFX6, PHF23, FAM161B, BICRA, SYCE1, PHF1, TTLL8, PTS, MORN1, CCDC142, SLC13A3, FGD1, AOC2, CACNA1A, SAMD13, ZNF227, OGA, GAR1, TXNL1, EPHB1, ABTB1, KCNAB1, TUBGCP6, MAGEE1, SIRT4, IL17RB, GPR32, LOC105371932, CDCA5, PRSS35, PMS2, ZNF256, COL11A1, PIGO, ASPDH, HEMK1, HOXA2, RHEBL1, MGRN1, ABHD14B, MICOS10, TACC2, MRPL20, ATP2A3, PIP4P1, RELT, KRR1, LRIT3, LYPD6, MYLK2, ICAM4, SMIM29, GIPR, ZNG1F, UTP23, SAMD5, ARHGAP31, RSRC2, CSNK1E, KMT5B, CCN1, NEMP2, CLMB, B4GALNT4, SERINC4, AKAP8L, LYSMD4, ZNF853, PRR15, GJC2, PFDN2, SHROOM1, PYGB, TSHZ3, ATG12, CTDSP1, PDE11A, SNED1, TMED8, SPDYE3, BBS1, PLEKHN1, TMT1B, SOX4, ACCS, UBE2D2, NOC3L, CSDC2, WNT10B, PRPF39, SKIDA1, OSGEPL1, FREY1, TMEM129, ULK2, AXIN2, ZNF84, MDM2, ZNF713, SLC30A1, FILIP1, REEP4, NPIPB6, RGS12, TMEM62, EEF2K, LSM12, MAPDA, RPS10-NUDT3, S100PBP, ATF7IP2, OGFOD2, GOLGA1, WDR36, PCSK4, NIPA2, TFAP2E, EEFSEC, COQ8A, GFER, UCP3, ZNF181, TXNL4B, HSD11B1L, CYP26A1, FOXL1, DZIP1L, FURIN, PAQR4, SMIM43, SRSF6, LPAR2, CD14, CARD9, ETV7, RND3, ALDH3B1, UHRF2, MAN1C1, C10orf95, SLC26A1, PLK1, SLC29A3, TSEN2, YEATS2, CORO2A, SLC38A3, ZNF787, LRFN5, PDPR, LVRN, ODC1, CLCN7, SMNDC1, MAFG, OGDHL, KDR, BRCA1, TSNARE1, BTG2, STAT6, KLKB1, NAF1, CCBE1, TRIR, HSBP1L1, IRAK4, PHF21B, CEP68, PNMA3, EIF2S1, NDUFAF5, BICD2, DKK1, TIPE1, EBF4, FAAH, SELENBP1, GPATCH3, SETDB2, SRRM1, POLR3F, NAV1, CYP27B1, DEPP1, SPPL2B, CARF, PACSIN3, YRDC, UBA7, PNPLA1, DNAAF1, ZNF18, THSD4, EFNB3, ZFP91, PMAIP1, RNF126, F8A1, EXOC1L, UBAP1, TMEM63C, UTP15, TCP11L2, C1orf162, HUWE1, CYS1, DENND4B, XPC, BRSK2, PLEKHH1, TFB2M, RSL1D1, MED11, STN1, MELTF, ZACN, ALS2CL, NAA20, MTHFS, SLC35D4, LPXN, HNRNPH1, SLITRK5, SEC22C, TMPRSS9, EXOC3L1, PTEN, PPCDC, FLVCR2, SCN9A, CLEC4A, OBSL1, LTK, SAR1A, NUDT18, LRRC3, SHISA4, GNA15, PAQR8, EIF4E, NICOL1, GNE, ADM5, APOBEC3F, DNAJC27, USP16, SLC46A3, PELI3, DENR, YJU2, ELAVL3, CRCP, MPPE1, TNRC6B, EBF3, ZNF530, PHKA2, FGF17, KCMF1, MFAP4, HYCC2, TSLP, ADIRF, RGS2, LONRF2, RPUSD3, ADRA1B, ARHGAP45, HIC1, PLEKHD1, TIMM17A, TRIT1, CUX2, SLC13A4, HOXA9, ENTREP1, ACBD4, GNB1L, FOXD4, UBE2G1, LMLN, AHCTF1, SFR1, RCHY1, AMACR, SORL1, CNPY1, FADS3, UPK3BL2, PDZD7, KRT5, SNAI1, PRR12, CCDC9B, FASTK, MPHOSPH10, SCARA3, ZNF791, ITGA3, SULF1, ALKBH4, SLC8B1, ESR2, MTMR11, SFXN3, TTC8, RASSF1, TRMT11, PSMC3IP, RAP1GAP, HRH2, NHLH1, IL17RA, CENPP, AHNAK, SCN5A, SNX29, H2BC5, RARA, SPDYE2, PPIL4, MAP3K8, SSBP1, GRIN2C, SP2, WDR90, ZNF790, ENDOD1, TMT1A, ANKS3, ZNF524, NRP1, TRIM65, FZD1, BTNL9, TP53I11, DNAJB13, GOLGA7B, CLIC3, CPA2, C1S, CTU1, AMDHD1, H2BC12, PLD2, ZDHHC24, DDIT3, RPS19BP1, ULK1, SGTA, NR5A2, IFT38, RIPOR1, SEMA6C, CCDC13, YTHDF1, RIT1, KIAA1217, YTHDC1, ZNF235, CLK4, PCDH18, HEYL, ELP5, MSX2, MYRFL, DNTTIP2, OTUD6B, ANK3, WDR81, RSPH3, ATP6V1C2, SLC37A1, NPPC, RTN4R, DNAI2, NR2E1, KCNA2, PLPP6, TARS1, RXRA, NPIPB9, NOL7, CYP2E1, DRC2, TYSND1, DNAL4, KLRG2, MC1R, MARVELD1, SF1, CWC22, GPRC5A, PKD1, VSIG10, CA12, RNF138, DNAL1, ABRAXAS2, DTL, ATG10, HECW2, TUBA8, CDC45, ATP1A4, NAA80, TXNDC5, ERVK3-1, GRIPAP1, PSRC1, PILRA, ZNF814, NAT14, RIN2, GPR35, LIMK1, SH2D2A, TSSC4, TIMM23B, RBM14, TEF, GPC1, ATP2A1, ZNF143, RPS9, ANK1, ACAD10, CEP89, LDLRAD4, RRN3, PHLDB1, JDP2, APOD, PGGHG, SLC2A10, TRIM25, METTL25B, PYCR2, ADAMTS18, ZBTB8B, NADK2, NUDT22, EIF1, PNO1, FBF1, PAN2, LYAR, AURKA, CFAP96, KLF7, CDC34, EXOSC9, MAVS, KLHL18, CNST, EMILIN3, EME1, ZNF583, RHEB, KCTD12, PPAN, NUDT2, CMKLR1, SERINC5, ZNF77, ABITRAM, CLEC3B, PDK4, RASSF5, C21orf58, HMGCL, ARHGEF10L, PDGFA, TECPR2, GTF2H4, FAM194C, KCNQ4, KIAA1549, ERFE, BBS2, ACER2, TLN2, VWDE, AK6, UBLCP1, GSDMB, SLC16A1, NBL1, OSBPL5, TAF1A, MRTO4, SPMIP10, C16orf86, ZNF587B, ADGRB2, TMEM87B, ACVR1, EPAS1, SNX22, L3MBTL1, AGRN, ULK3, EMILIN1, CKS2, LOC102724594, INSYN2B, IMP4, ARHGAP18, HDAC11, TTBK1, C5orf63, RECK, FRMPD1, LBH, SPTLC2, IL1R1, CALCOCO1, NDRG1, NOXO1, STK10, C2orf92, ZNF513, DNMT3B, ZNF397, PLAAT1, UTP3, DNASE1L1, RNF114, COL24A1, SOX13, PRDM10, DUSP14, DOLPP1, FOXP3, GNAO1, SLC16A13, PES1, HELZ2, ZZZ3, MAGOH, SLC35H1, ALYREF, POLI, ITGB3, PIM3, RHNO1, PHKG1, RWDD1, FBXO16, SOSTDC1, ZNF296, KIF9, ZNF319, PEAR1, UVSSA, NBEAL2, CLSPN, R3HDM2, NOP16, TMEM266, ZNF773, SZT2, GPN2, GPRC5C, EDNRA, MORN4, JAK3, BORCS8-MEF2B, ALPK1, MYCL, ABCC2, SRSF1, CCR6, ASIC1, SERHL2, ANO7, CROT, B2M, IMPG2, HEATR5A, ZMYM3, RIOK3, TMEM79, TP53RK, ETV6, ATP6V1D, NSRP1, ATXN7L1, NPTX1, FZD10, AMT, OVGP1, TMEM31, DOHH, DAAM1, USP15, TANGO6, PRIMPOL, ETNPPL, AFAP1L1, RPS6KL1, USP28, RNF141, SMN1, RBCK1, SELPLG, GASK1A, CREB3L4, HSF2, TES, SCNN1D, MAML3, PLK3, CNKSR1, TK2, BSN, HUS1, TMEM53, SRARP, ALDH1A3, ZNF517, SMO, TESMIN, UFSP1, SNX17, HNRNPR, GLB1L, RUBCNL, SERINC3, MTHFR, MAD1L1, NOG, POLR1B, PNPLA3, TTC24, PRR7, COPS2, PPIG, ZNF165, VAMP1, ACAP3, IDUA, RASD2, SLC49A4, CISD2, AMDHD2, ARHGEF19, TMEM255A, C11orf68, SLC27A4, NUDT7, TEX19, ADAMTS15, RTL10, KNTC1, C1orf56, CACNA2D2, KLHL22, POMP, TRIM5, TPBGL, MPI, OXLD1, RAB26, RIMKLA, PDRG1, MATCAP1, PAQR7, CFAP53, IL4R, TAF1D, BACH2, ARL10, PUSL1, TRIM2, TLR6, SASH3, DHTKD1, TOM1L2, SEMA3C, CELSR2, RIMBP3, EXD3, TIMP3, ZNF628, ZMYND8, NOXA1, NANOS1, WDR88, CFAP298-TCP10L, GET1-SH3BGR, CREG2, ELAC1, ARVCF, RTL5, OR2B6, LGALS2, CCDC188, TOP3A, ACSF3, USP43, TP53INP1, TTC39B, HOXB9, TST, RAB36, LGALS8, ATF1, BRD3OS, ATP7B, CCDC78, ELMO2, KCNB2, EPPK1, GMIP, ZFP90, CDKN2D, PLLP, TLCD1, LYRM9, PIP5KL1, DHX37, EIF4A3, FBXL4, PLD4, AHNAK2, GRM4, DDX18, RPL36A-HNRNPH2, SIGLEC10, PNN, RTN4RL1, UNC5B, GHR, BOLA1, CYP2C8, PPP2R2A, GYG2, JMJD4, PDCD4, SYTL4, ZNF146, LMF1, OVCA2, TWNK, PTPRS, POLR2H, NHSL2, LZTS1, HAGH, MTRES1, SPATA6, C1QTNF6, CPT2, STON1, SLC35E2B, QTRT2, TMEM86A, ELOA, SMARCA2, SLC25A35, THAP12, EHHADH, SLC7A9, QTMAN, PXT1, UQCRC2, WDR25, C19orf81, VPS13D, PAQR6, CYP2S1, TSLIG3C, ZNF75D, ZNF140, COL6A5, EFCAB8, LSM14B, ANG, GAS2L1, PCDH9, SUOX, SLC48A1, LRAT, TMEFF1, ZMAT2, DNMBP, ZNF461, PCGF1, ANO8, DNAAF19, TMEM223, TMEM234, RRP7A, GGN, MCF2, TRAM1L1, CTRC, FOXN4, CLTCL1, GET4, CEP126, SRD5A2, KCTD9, CDCA8, SLC2A12, BTD, FBXL8, ABCA1, WNT8B, ZCCHC24, GLIPR1L1, IL12A, FAM228B, NECTIN4, PDZK1, DUSP5, RCCD1, IFNGR1, SYT11, IQSEC2, GPR3, AMIGO2, TCIRG1, RIC3, CORO6, KBTBD8, LRRC45, COA6, FBXO27, POLL, BUD31, NAXD, RADIL, RGS16, MLYCD, POU3F2, BCCIP, RNF185, EBF1, SMIM38, RECQL5, ACP6, FBXW9, RPP30, SRRM5, ROBO3, CEBPZ, POLR1F, KCNK6, RPS26, SPDYE21, PNMA6A, KIF13B, IFRD1, NPTXR, SHISA7, RTL9, ZNF462, AGAP2, GJD3, CCDC89, NUFIP1, NKD1, GDF7, PRG2, HOXB13, TMEM25, VILL, MFNG, CKS1B, RASSF9, NRSN2, ZNF226, CCDC71, DGCR8, PLA2G6, FERMT3, TMEM253, PPP1R37, NOL10, RPL21, HAP1, HRK, TPRG1L, YPEL2, PRUNE1, COL9A3, ZNHIT6, PCSK1N, FAM24B, RORB, SH3BP5, ANKRA2, TMOD2, SEMA3B, THBS3, NREP, ORC6, WDR43, ZNF19, TVP23A, PRICKLE4, TMEM35B, ABCA7, TMEM18, CPT1B, EHD2, PRELID3B, IGSF9, SEMA3G, NPR3, LRRN2, SDS, CCDC191, CDV3, DESI1, B3GALT9, SLC22A31, PGAM5, NOL9, SEMA3D, CRACR2B, JRK, TMEM143, ZNF576, BBS12, TMEM187, ACOT11, DNAJC25, TUBD1, METTL23, ZNF318, ZNF559-ZNF177, TMPPE, POLR1C, NAALADL1, MLH3, GRWD1, CCDC12, TMCO6, PER2, TM2D1, DCUN1D2, SLC4A4, KDM4B, SLC39A9, AKIRIN1, GALNT6, ANKZF1, SLIT3, TARBP1, CHRNB2, ADAMTS10, SLC26A2, LCN12, IGFLR1, SPTB, ZNF569, ZNF335, VWA1, EPHA2, CCNO, GPR83, ESPNL, ZNF599, ALG14, JARID2, GFRA3, PNMA2, PIK3R3, DUSP18, CCDC86, NT5C1A, BET1L, ATP8B1, THOC1, SETBP1, CDCA7L, STMN4, HNRNPL, LCN15, NME2, ASB13, IL18RAP, BRCA2, FABP4, RAB5IF, CCDC47, MYLK, MPPED2, RPL36A, RMI2, TARS2, DNAJB11, DOK3, VIPR1, DTX3L, APOE, C1orf74, TNFAIP8, TAB1, PKNOX2, GADD45B, NUDT17, MRM1, ENPP5, FAM234A, RARG, DDX31, DIXDC1, SCN8A, SBNO1, AZIN2, HAUS2, KLF14, PLAT, ANXA9, PRSS16, ADCY6, VLDLR, FANCE, SLC25A33, INPP5J, ZNF408, NEK9, CHPF2, SAFB, RAB39B, IKBKE, PLAC8L1, MTURN, DNAH1, ZNF607, ADAM8, WNT5B, WDR91, CSPG4, TMEM63A, ZSCAN23, CNTNAP2, MED10, TNS3, SLC25A6, ZNF624, VIPAS39, DOCK8, OARD1, ZNF850, AGGF1, ZNF180, NPC1L1, TMEM100, LSM1, KRT19, NICN1, C14orf39, TBX19, PPM1M, DNAJC2, PLD1, CTRL, IRF4, TPK1, NLRP14, TIRAP, SIX5, SOWAHA, ISY1-RAB43, ANKHD1, EVI5L, DENND3, ADORA1, MICALL2, CHERP, CC2D2B, YWHAE, ZNF875, CLIP3, IFNGR2, APLF, BICC1, CSPG5, DGKA, NAGLU, SPATA7, TRMO, PGBD5, PIWIL2, SIRT7, ARHGEF28, MLXIPL, LEPROT, VASH2, GOLGA6L9, SNW1, NABP1, EIF2A, TMEM265, AHDC1, PRRT4, PPP1R16B, PARD6B, IRS4, CCNB1IP1, PVRIG, SLC20A1, PITPNB, ARSA, SNAP91, RNF150, SLC9A8, U2AF1, BTBD8, KIAA2012, CFAP92, ZNF503, BYSL, UBE2C, GCNA, TMEM218, ADAM23, ABCD1, MINK1, AVPR2, PLCB3, SASH1, ALOX12, CLK3, MAMSTR, SRPK3, DCAF16, CACNG8, PPM1F, ATP5F1D, KCTD18, PPP4R3A, ZNF202, LAMTOR3, RAB2B, RNF213, ENTPD5, CYB5D2, ARHGAP44, LARP1B, ABCA9, FAM43B, SLC25A25, IFIT1, CHST14, SYPL2, NTN5, PARP4, METTL21C, KPNA5, IL6R, PCLO, EMC8, HSPG2, PGAM1, ZNF470, ARPIN, SAMD11, TSNAXIP1, RGPD8, ITPR3, OSBPL7, DHX32, XRCC1, ZGLP1, GABPB1, RILPL1, KLHDC2, TCN2, FAM81A, NCKAP5L, FXR2, CGN, APBA1, PLXNA2, MAN2B2, BCL3, RGS7BP, SMARCAL1, EZH1, GAPDHS, SMPD1, KCNJ10, CERCAM, DLG2, UFM1, CRISPLD1, ZSCAN30, SLC25A27, SAMD4A, ARMCX5, RAB1A, ITGA2B, SYNC, KHNYN, RPUSD1, DGKQ, DIABLO, RBM18, GCC2, CTSF, ZFP2, EPHA4, ZCCHC10, BEAN1, ZBTB37, CPLANE2, HAS2, ZNG1E, ESF1, FPGT, STEAP2, PABIR3, C9orf72, THAP2, ADHFE1, ADSS1, UFL1, DNMT3A, CATSPERD, PABPC1L, NAA25, C16orf46, MTF2, NDUFAF2, RPF2, PRSS37, TXNRD3, SMAD9, FLI1, BRD3, PP2D1, FERMT1, UBE2S, FOXJ1, SOX6, SYCE1L, TPGS1, SLC33A2, IGDCC3, RPS28, HNRNPDL, NSMCE4A, SLC43A3, SACK1B, LPL, ACSBG1, NIP7, AVPR1A, LONP1, HCN4, STX17, ARL17A, TLCD5, MTG1, ZNF554, CBY1, MN1, SLC22A15, KCNE2, LLPH, NGRN, SMUG1, IRS2, AKNA, JMJD6, RPSA2, SYNDIG1, TMED7-TICAM2, GRAMD1B, NKX2-3, PTPRU, XYLT2, CDK18, ZNF581, PKD1L1, BRIP1, POLD1, ZMIZ1, CASS4, PAG1, TMEM37, GPR137, SRGAP3, RNF144A, UTP25, EDNRB, SERPINC1, PALB2, TTC12, MAP2K6, CFAP263, KPNA2, NIPSNAP3B, RRP15, EGR3, ING4, NEDD8, ANKAR, SLC35A5, ZNF771, LGALS9, PTCD2, E2F5, IRF1, RBM43, PROSER2, C2CD4A, HEG1, ABCA2, CLP1, PBXIP1, PWWP3A, PUM3, HOMEZ, RNF144B, AVEN, ZDHHC11B, CCDC102B, NEK8, UBE2M, TSPAN11, ZNF527, TRMT61A, ALG10B, TAF7, BOLA2-SMG1P6, PLCB2, BIVM, FANCL, PLEKHA2, ADAMTS6, AP5S1, MKS1, CCNP, ATG16L2, MEOX1, ALDH8A1, SYNM, TTI1, SAT1, TOMM20, ZNF205, PALM, ACSS1, ARHGEF17, COL13A1, CEP164, IL10RB, MFSD6, TMTC4, SAMD9, OXTR, SHBG, ARID5B, TTK, PLEC, ZFAND2A, HSPA4, RBAK, FAM209B, RHBDL1, PBX1, ZNF776, CEP20, SGK1, ARHGEF2, SPEF2, KCNC4, CFP, KLHL24, OCEL1, BMF, PPFIBP2, PSMD12, FAM174C, MAPK4, AKR7A3, NCAN, SYNE3, RHPN1, ZNF263, ZNF704, FUT4, TMEM101, TMEM107, NIPA1, C3, MXRA8, INPPL1, FAM89B, FLNB, PPIL2, TOR4A, KIF26B, AQP5, LSS, STAT2, BRIX1, RNASE4, ANKRD63, TPM2, XKR5, SCNM1, SLC24A1, TANGO2, HIVEP3, ARMC5, ABTB3
